Source: Rummagene, which extracts columns of genes from supplementary tables. Genes are given as human symbols even where the study used another organism, and not in the table's order.

Genes (8): PLSCR1 PDE7A IFI44L CMPK2 DDX60 IFIH1 PARP12 MX1
Column: 13148_2025_1910_MOESM1_ESM.xlsx-Table_25-UCSC_RefGene_Name

Paper: PMC12178028
